Paper: PMC11066417
Gene lists read by software from the paper's tables and supplementary files (Rummagene). Names were converted to human gene symbols, whatever the organism studied; row order is not kept.

Column: HEX-27-e14053-s001.docx-0-Set
Genes (18): FAU, PSMD1, RPS13, RPS15, RPS16, RPS17, RPS18, RPS19, RPS20, RPS21, RPS23, RPS24, RPS25, RPS26, RPS27, RPS28, RPS29, RPS5
